Source: Rummagene, which extracts columns of genes from supplementary tables. Genes are given as human symbols even where the study used another organism, and not in the table's order.

Genes (9): CCNB1, KIF20A, NCAPG, CDK1, NUSAP1, KIF11, CCNB2, BUB1B, CDC20
Column: medscimonit-25-9902.nxml--Gene
Caption: OS and PFS of the 10 hub genes were evaluated in the KMPLOTTER database (**Table 1**)  Survival analysis of the 10 hub genes between low- and high-expression groupsHR (95% CI)AD51AP1CDK1NCAPGCCNB1CCNB2CDC20BUB1BKIF11KIF20ANUSAP1

Paper: PMC6941780
